Paper: PMC10859690
Source: Rummagene, which extracts columns of genes from supplementary tables. Genes are given as human symbols even where the study used another organism, and not in the table's order.

Column: bbae024.nxml-Table_2-Gene
Genes (10): TP53, CTNNA1, RAB35, PRKAR1A, STAT3, CREBBP, TSC2, PCSK7, PPP6C, POLE
